Source: Rummagene, which extracts columns of genes from supplementary tables. Genes are given as human symbols even where the study used another organism, and not in the table's order.

Genes (9): ASXL1, BCOR, EZH2, RUNX1, SF3B1, SRSF2, STAG2, U2AF1, ZRSR2
Column: cancers-17-01405.nxml-Table_A1-Variable

Paper: PMC12070929
